Source: Rummagene, which extracts columns of genes from supplementary tables. Genes are given as human symbols even where the study used another organism, and not in the table's order.

Genes (33): ARHGAP30 ARPC4 ASCL1 ATMIN BCOR C1orf53 CCDC88B CD5L CKB CREG1 DUSP8 FLYWCH2 GSTP1 GTSE1 IFI27 IFI27L2 IGDCC4 IGSF5 MKX MYO1F NHSL1 NUP210 OSCP1 PLLP PTRH2 RAB15 RASGRP2 RHOJ RNF6 SGPL1 SYT7 TG TMSB4X
Column: 41598_2026_36644_MOESM1_ESM.pdf-2-Hepatic_genes

Genes (16): ABCB9 ACOT8 ADGRA3 ANXA9 CMTM7 CPQ CSTF1 GDF10 HAPLN3 KLF11 KNG1 NUF2 PPP1R7 PSMF1 RASGEF1B SLC1A1
Column: 41598_2026_36644_MOESM1_ESM.pdf-3-PKMYT1

Paper: PMC12895014
